Gene lists read by software from the paper's tables and supplementary files (Rummagene). Names were converted to human gene symbols, whatever the organism studied; row order is not kept.

Genes (138): ODC1, RAE1, RPS11, PSPC1, PGK1, PABPC1, NDC80, ATP5F1D, COX6A2, MT-ND4, NDUFA8, CTSD, COX5B, RFC5, CCT3, MT-CYB, NDUFB9, COPA, WEE1, HDAC3, DAZAP2, PPIE, NDUFA9, MT-ND5, NDUFA13, UFD1, RPL7, ATP5F1C, MCM7, SDHB, MT-ATP8, NDUFA2, NDUFB8, UQCRH, NDUFA7, ATP5F1B, MT-ND4L, EIF2S3, HSP90AB1, NDUFB7, NDUFS2, MT-ATP6, DDX27, NDUFAB1, NDUFS5, PSMC6, PPIF, DDX19A, LDHB, NDUFS8, PLRG1, RPS5, NDUFA6, U2AF1, NDUFA10, DDX55, MCM2, NDUFB6, G6PD, CGA, CPSF4, COX7A1, RPL35, NDUFB2, NDUFA12, GAPDH, VPS18, UQCRC2, ATP5PB, ANXA2, COX6C, MT-ND2, CSTF3, SLC35D1, SDHD, RPL28, NDUFS4, GLE1, CTSZ, RPS15, YBX1, SDHA, MT-ND1, RPL13A, UQCRC1, RPL3, ATP5PO, KARS1, POLR1A, NDUFB4, COX5A, HDAC1, NDUFS3, UQCRFS1, COX7A2, NDUFA5, POLR2D, ATP5MC3, ATP5PF, SLC25A4, DDOST, EEF2, CCR4, IGSF8, COX6B2, ACTC1, STXBP3, SRP68, GCG, RPS18, PRPF3, CPSF1, NFYC, MT-ND6, UQCRB, COX8A, VARS1, YWHAQ, ECT2, CYC1, ATP5MG, CCT7, ATP5PD, PRTFDC1, COX6B1, TBP, PKD2, SKP1, NDUFS1, RPL8, NDUFS7, SDHC, RPL24, COX7C, MT-ND3, NDUFB5, NOP56, ATP5F1A
Column: supp_evt129_Supplementary_2.xlsx-Sheet1-genes
Caption: Supplementary Data

Genes (144): COX5A, COX6A1, U2AF1, NFYC, MCM2, CCT3, GCG, RPL7, DDX19A, SRP68, NDUFS1, NDC80, SDHA, NDUFA6, UQCRB, ATP5PO, ACTC1, IGSF8, ATP5MC3, CTSZ, NDUFV1, MT-ND4, SLC35D1, SLC25A4, EEF2, NDUFA9, ECT2, RAE1, ATP5F1B, MT-ND3, SDHC, NOP56, COX7C, NDUFS5, RPS18, VPS18, PSPC1, WEE1, COX7A1, ODC1, EIF2S3, PPIE, CCT7, UFD1, MT-ATP6, ATP5PD, CCR4, DDX55, DDOST, NDUFA5, NDUFA10, DDX27, LDHB, UQCRC1, COX6B1, COX7A2, UQCRFS1, HDAC3, COX5B, NDUFA7, CPSF4, UQCRC2, GLE1, KARS1, YWHAQ, MT-CYB, PRPF3, CSTF3, RPL3, VARS1, NDUFB9, RPL8, G6PD, NDUFS2, PGK1, COX8A, MT-ND5, COX6C, NDUFS8, PRTFDC1, STXBP3, NDUFB5, ATP5F1A, ATP5MG, RPS15, ATP5F1D, HSP90AB1, PKD2, ATP5PF, NDUFA12, SDHB, NDUFA13, SDHD, NDUFB7, PLRG1, SKP1, COX6A2, TBP, MT-ND2, NDUFB8, POLR1A, ANXA2, NDUFB6, RPS11, GAPDH, CPSF1, NDUFB10, RFC5, NDUFS3, RPL35, RPL28, DAZAP2, RPL13A, PSMC6, HDAC1, MT-ND4L, NDUFB2, YBX1, PPIF, NDUFV2, NDUFS7, NDUFA8, CGA, MT-ND6, NDUFA2, UQCRH, POLR2D, CYC1, COPA, MCM7, RPS5, NDUFS4, ATP5F1C, NDUFAB1, ATP5PB, MT-ND1, NDUFA1, CSH2, CTSD, NDUFB4, RPL24, COX6B2, MT-ATP8, PABPC1
Column: supp_evt129_Supplementary_1.xlsx-Sheet1-Gene_Symbols
Caption: Supplementary Data

Paper: PMC3814189
